Source: Rummagene, which extracts columns of genes from supplementary tables. Genes are given as human symbols even where the study used another organism, and not in the table's order.

Genes (6): CD70, CD27, CD69, SELL, ITGAE, IL7R
Column: v1.xml-Table_II-Gene

Paper: PMC6246785
